Paper: PMC12702325 (part 1 of 3)
Source: Rummagene, which extracts columns of genes from supplementary tables. Genes are given as human symbols even where the study used another organism, and not in the table's order.

Column: mmc1.xlsx-Table_S1B-Uniprot_Gene
Genes (580): ABCA1 ABCA2 ABCA5 ABCA7 ABCB1 ABCC1 ABCC4 ABCC5 ACE ACE2 ACHE ACP2 ACVR1 ACVR2A ACVR2B ADAM10 ADAM15 ADAM17 ADAM22 ADAM23 ADAM9 ADCY3 ADCY9 ADGRA2 ADGRA3 ADGRB3 ADGRE5 ADGRG2 ADGRG6 ADGRL1 ADGRL2 ADGRL3 ADGRV1 ADORA1 ADRA2C AGTR1 ALCAM ALPL AMIGO1 AMIGO2 AMIGO3 ANO5 ANO6 ANPEP ANTXR1 APLP2 APP ASIC1 ATG9A ATP1B1 ATP1B2 ATP1B3 ATP6V0A2 ATRN BACE1 BCAM BMPR2 BSG BST2 BTN2A1 BTN2A2 C11orf24 C19orf38 C1orf159 C5orf15 CACHD1 CACNA1C CADM1 CADM2 CADM4 CALCRL CASD1 CD101 CD109 CD151 CD164 CD274 CD276 CD302 CD40 CD44 CD46 CD47 CD55 CD58 CD59 CD63 CD7 CD80 CD82 CD83 CDC50A CDH10 CDH11 CDH12 CDH18 CDH2 CDH24 CDH3 CDH5 CDH6 CDHR1 CDON CELSR1 CELSR2 CELSR3 CHL1 CHRNA5 CLDN12 CLDND1 CLMP CLN3 CNNM2 CNNM3 CNNM4 CNTFR CNTN1 CNTNAP1 CPD CPM CR2 CRHR1 CSPG4 CSPG5 CXADR CXCL16 DAG1 DCBLD1 DCBLD2 DCHS1 DGCR2 DISP1 DISP2 DPEP1 DPP4 DSC2 DSC3 DSG1 DSG2 ECE1 EDNRA EFNA1 EFNA2 EFNA3 EFNA4 EFNA5 EFNB1 EFNB2 EFNB3 EGFR ELAPOR2 ELFN1 ELFN2 EMB EMP3 ENPP1 ENPP4 ENPP5 ENTPD1 ENTREP3 EPCAM EPHA2 EPHA3 EPHA4 EPHA5 EPHA7 EPHB1 EPHB2 EPHB3 EPHB4 ERBB2 ERBB3 ERBB4 ERMP1 F11R F2R F3 FAM171A1 FAM171A2 FAM171B FAM174A FAP FAS FAT1 FAT4 FGFR1 FGFR2 FGFR3 FGFR4 FGFRL1 FKRP FLRT1 FLRT3 FLT1 FLT4 FNDC10 FRAS1 FREM2 FRRS1 FZD4 FZD9 GABBR2 GABRB3 GAS1 GDPD5 GFRA1 GFRA2 GGT1 GGT7 GINM1 GLMP GPC1 GPC3 GPM6B GPR107 GPR108 GPR180 GPR20 GPR27 GPR37 GRID1 GRIN1 HEG1 HLA-B HLA-C HLA-DQB2 HLA-DRA HYAL2 ICAM1 ICAM5 ICOSLG IFNAR1 IFNAR2 IFNGR1 IFNGR2 IGDCC3 IGDCC4 IGF1R IGF2R IGSF3 IGSF8 IGSF9 IL10RB IL13RA1 IL17RA IL17RB IL17RD IL18R1 IL1R1 IL1RAP IL27RA IL4R IL6ST INSR ITFG1 ITGA1 ITGA2 ITGA3 ITGA4 ITGA5 ITGA6 ITGA7 ITGA8 ITGA9 ITGAV ITGB1 ITGB3 ITGB4 ITGB5 JAG1 JAG2 JAM2 JAM3 KDR KIAA0319 KIAA1549L KIRREL1 KIT KITLG KREMEN1 L1CAM LAMP1 LAMP2 LAMP3 LAYN LDLR LEPR LGR4 LIFR LINGO1 LINGO3 LMAN2 LMAN2L LMBRD1 LNPEP LPAR3 LRFN1 LRFN3 LRFN4 LRFN5 LRIG1 LRIG2 LRIG3 LRP1 LRP10 LRP11 LRP1B LRP2 LRP3 LRP4 LRP5 LRP6 LRRC24 LRRC4B LSAMP M6PR MCAM MDGA1 MDGA2 MEGF8 MELTF MERTK MET MFAP3 MFAP3L MICA MICB MME MMP16 MPZL1 MPZL2 MR1 MRC2 MXRA8 NCAM1 NCAM2 NCR3LG1 NCSTN NECTIN1 NECTIN2 NECTIN3 NEMP1 NEO1 NFASC NKAIN1 NLGN1 NMUR1 NOTCH1 NPC1 NPR1 NPTN NPY5R NRCAM NRP1 NRP2 NT5E NTRK1 NTRK2 NUP210 P2RX4 PANX1 PCDH1 PCDH10 PCDH17 PCDH18 PCDH19 PCDH20 PCDH7 PCDH8 PCDH9 PCDHGA11 PCDHGB5 PCDHGC3 PCDHGC4 PDGFRA PGAP1 PGAP6 PIEZO1 PIGR PIGT PKD1 PLAUR PLVAP PLXDC2 PLXNA1 PLXNA2 PLXNA3 PLXNB1 PLXNB2 PLXNC1 PLXND1 PODXL PODXL2 POPDC1 PRNP PROCR PRTG PTCH1 PTGER2 PTGFRN PTK7 PTPRA PTPRB PTPRF PTPRG PTPRJ PTPRK PTPRM PTPRS PTPRU PTPRZ1 PVR QSOX2 RET RHBDF2 RNF128 RNF13 RNF130 RNF149 RNF150 RNF43 ROBO1 ROBO2 ROR1 ROR2 RPN1 RTN4R RTN4RL2 RYK S1PR1 S1PR2 S1PR5 SCAP SCARB1 SCARB2 SCARF2 SCN2A SCN4B SDK1 SDK2 SEMA4B SEMA4C SEMA4D SEMA4F SEMA4G SEMA6A SEMA6D SEMA7A SERINC3 SEZ6L2 SGCB SGCE SIDT2 SLC11A2 SLC12A2 SLC12A6 SLC12A7 SLC12A9 SLC15A4 SLC1A3 SLC1A4 SLC1A5 SLC22A23 SLC22A5 SLC23A2 SLC24A2 SLC26A2 SLC29A1 SLC29A2 SLC2A1 SLC2A12 SLC2A13 SLC2A4 SLC36A4 SLC38A1 SLC39A10 SLC39A14 SLC39A6 SLC39A8 SLC3A2 SLC43A1 SLC44A1 SLC44A2 SLC44A5 SLC45A4 SLC46A1 SLC4A7 SLC5A3 SLC60A2 SLC6A11 SLC6A15 SLC6A8 SLC6A9 SLC7A1 SLC7A3 SLC9A1 SLC9A6 SLC9A7 SLCO4A1 SLCO4C1 SLITRK3 SLITRK5 SLITRK6 SMO SORL1 SORT1 SPPL2A SPPL2B SSR1 STIM1 STIMATE STT3B SUCO SUSD1 SUSD2 SUSD5 SV2A SYPL1 TBXA2R TCTN2 TCTN3 TEK TENM1 TENM3 TENM4 TFPI TGFBR1 TGFBR2 TGFBR3 TGOLN2 THSD1 TLR1 TLR5 TLR6 TM9SF1 TM9SF3 TMC7 TMEFF1 TMEM131L TMEM132A TMEM132E TMEM178B TMEM179B TMEM231 TMEM245 TMEM25 TMEM62 TMEM63B TMEM63C TMEM67 TMEM87A TMEM87B TMEM9 TMPRSS13 TMX3 TNFRSF11A TNFRSF21 TP53I13 TPBG TPBGL TRHDE TSPAN13 TSPAN15 TSPAN3 TSPAN31 TSPAN33 TSPAN6 TSPAN8 TSPAN9 TTYH3 TXNDC15 TYRO3 UGT8 ULBP2 ULBP3 UNC5B VASN VIPR1 VSIG10 VSTM4

Column: mmc1.xlsx-Table_S1C-Uniprot_Gene
Genes (510): ABCA2 ABCA3 ABCA5 ABCC1 ABCC10 ABCC4 ABCC5 ABCG2 ACP2 ACVR1 ACVR1B ACVR2A ACVR2B ADAM10 ADAM11 ADAM15 ADAM17 ADAM22 ADAM23 ADAM9 ADCY3 ADCY6 ADCY9 ADGRA3 ADGRB2 ADGRB3 ADGRE5 ADGRL1 ADGRL2 ADGRL3 ALCAM ALPL ANKH ANO5 ANO6 ANTXR1 ANTXR2 APLP2 APP ASIC1 ATG9A ATP13A1 ATP13A2 ATP13A3 ATP1A1 ATP1A3 ATP1B1 ATP1B2 ATP1B3 ATP2B4 ATP6V0A2 ATRN BCAM BMPR1A BMPR2 BSG BST2 BTN2A1 BTN3A1 BTN3A2 C1orf159 C5orf15 CA12 CACHD1 CADM1 CADM4 CALCRL CD109 CD276 CD302 CD320 CD40 CD46 CD47 CD55 CD58 CD59 CD82 CD9 CDC50A CDH1 CDH10 CDH2 CDH24 CDH3 CELSR1 CELSR2 CHPT1 CHRNA1 CLDND1 CLSTN1 CLSTN3 CNNM2 CNNM3 CNNM4 CNTFR CNTN1 CNTNAP1 CNTNAP4 CPD CPM CSPG4 CSPG5 CXADR CXCL16 DAG1 DAGLB DCBLD1 DCBLD2 DDR2 DGCR2 DISP1 DPP4 DSC1 DSC2 DSC3 DSG1 DSG2 DSG4 EBP ECE1 EDNRA EFNA5 EFNB1 EFNB2 EFNB3 EGFR ELAPOR2 EMB ENPP1 ENTREP3 EPHA2 EPHA3 EPHA4 EPHA5 EPHA6 EPHA7 EPHA8 EPHB1 EPHB2 EPHB3 EPHB4 ERBB2 ERMP1 F11R F2R F3 FAM171A1 FAM171A2 FAM171B FAS FAT1 FAT4 FGFR1 FGFR2 FGFR3 FGFR4 FLRT3 FLT4 FLVCR1 FLVCR2 FRRS1 FZD1 FZD2 FZD3 FZD6 FZD7 GAS1 GFRA3 GGT7 GINM1 GJA1 GP1BB GPC1 GPC2 GPC3 GPC4 GPC6 GPNMB GPR107 GPR155 GPR180 GPR50 GRAMD1B GRID1 HLA-A HLA-B HLA-C HM13 HYAL2 ICAM5 ICOSLG IFNAR1 IFNAR2 IFNGR1 IFNGR2 IGF1R IGF2R IGSF3 IGSF8 IL10RB IL13RA1 IL17RA IL18R1 IL1RAP IL27RA IL6ST INSR INSRR ITFG1 ITGA1 ITGA2 ITGA3 ITGA4 ITGA5 ITGA6 ITGA7 ITGA8 ITGA9 ITGAE ITGAV ITGB1 ITGB3 ITGB5 ITM2B ITM2C JAG2 JAM2 JAM3 KIRREL1 KIT L1CAM LAMP1 LAMP2 LDLR LEPR LGR4 LIFR LINGO1 LMAN2 LMAN2L LMBRD2 LNPEP LRFN1 LRFN3 LRFN4 LRIG1 LRIG2 LRP1 LRP1B LRP4 LRP5 LRP6 LRP8 LRRC15 LRRC4B LYPD5 LYSMD3 M6PR MCAM MCOLN1 MEGF8 MELTF MERTK MET MFAP3 MFAP3L MFSD8 MICA MME MMP14 MMP16 MPEG1 MPZL1 MR1 MRC2 MYADM NCAM1 NCR3LG1 NCSTN NECTIN1 NECTIN2 NECTIN3 NEMP1 NEO1 NETO2 NFASC NLGN1 NLGN2 NOTCH1 NOTCH2 NOTCH3 NPC1 NPTN NRCAM NRP1 NRP2 NUP210 PANX1 PCDH1 PCDH10 PCDH17 PCDH7 PCDH9 PCDHGC3 PCNX1 PGAP1 PGAP6 PIEZO1 PIGO PIGR PIGT PKD2 PLPP1 PLPP3 PLXNA1 PLXNA2 PLXNA3 PLXNB1 PLXNB2 PLXND1 PODXL PODXL2 PRNP PROCR PRRT3 PSEN2 PTCH1 PTCHD1 PTGFRN PTK7 PTPRA PTPRF PTPRG PTPRJ PTPRK PTPRM PTPRS PTPRU PTPRZ1 PVR QSOX1 QSOX2 RECK RET RHBDF2 RNF130 RNF149 RNF150 RNFT1 ROBO1 ROBO2 ROR1 ROR2 RPN1 RTN4RL2 RYK S1PR3 SCAP SCARB1 SCARB2 SCARF2 SDC2 SDK1 SDK2 SEMA4C SEMA4D SEMA4F SEMA4G SEMA6A SEMA7A SERINC1 SEZ6L2 SGCE SIDT2 SLC11A2 SLC12A2 SLC12A6 SLC12A7 SLC12A9 SLC15A4 SLC16A1 SLC16A7 SLC17A5 SLC19A1 SLC19A2 SLC19A3 SLC1A3 SLC1A4 SLC1A5 SLC20A2 SLC22A23 SLC22A5 SLC23A2 SLC26A2 SLC26A6 SLC29A1 SLC29A2 SLC2A1 SLC2A12 SLC2A3 SLC30A1 SLC31A1 SLC33A1 SLC36A1 SLC37A4 SLC38A1 SLC38A12 SLC38A2 SLC38A4 SLC38A9 SLC39A10 SLC39A14 SLC39A6 SLC3A2 SLC41A3 SLC43A1 SLC44A1 SLC44A2 SLC44A3 SLC44A5 SLC46A1 SLC47A1 SLC4A4 SLC4A7 SLC4A8 SLC5A3 SLC5A6 SLC61A1 SLC6A11 SLC6A15 SLC6A6 SLC6A8 SLC6A9 SLC7A1 SLC7A2 SLC7A3 SLC7A5 SLC7A6 SLC8A1 SLC9A1 SLC9A6 SLCO2A1 SLCO4A1 SLITRK3 SLITRK5 SMO SORL1 SORT1 SPPL2B SSR1 STIM1 STS STT3B SUCO SUSD5 SV2A SYP SYPL1 TCTN3 TENM1 TENM3 TGFBR1 TGFBR3 TGOLN2 THSD1 TIE1 TM9SF1 TM9SF2 TM9SF3 TM9SF4 TMED7 TMEFF1 TMEM106B TMEM131L TMEM132A TMEM161A TMEM231 TMEM245 TMEM63A TMEM63B TMEM67 TMEM87A TMX3 TMX4 TNFRSF11A TPBG TPCN1 TSPAN14 TSPAN15 TSPAN3 TSPAN33 TSPAN6 TSPAN9 TTYH2 TTYH3 TXNDC15 TYRO3 UBAC2 UGT8 ULBP1 ULBP2 ULBP3 UNC5B UNC93B1 USH2A VLDLR VN1R1 ZDHHC5 ZFYVE27

Column: mmc1.xlsx-Table_S1D-Overlapped_CSPs_between_NGE_WGA-HRP
Genes (373): ABCA2 ABCA5 ABCC1 ABCC4 ABCC5 ACP2 ACVR1 ACVR2A ACVR2B ADAM10 ADAM15 ADAM17 ADAM22 ADAM23 ADAM9 ADCY3 ADCY9 ADGRA3 ADGRB3 ADGRE5 ADGRL1 ADGRL2 ADGRL3 ALCAM ALPL ANO5 ANO6 ANTXR1 APLP2 APP ASIC1 ATG9A ATP1B1 ATP1B2 ATP1B3 ATP6V0A2 ATRN BCAM BMPR2 BSG BST2 BTN2A1 C1orf159 C5orf15 CACHD1 CADM1 CADM4 CALCRL CD109 CD276 CD302 CD40 CD46 CD47 CD55 CD58 CD59 CD82 CDC50A CDH10 CDH2 CDH24 CDH3 CELSR1 CELSR2 CLDND1 CNNM2 CNNM3 CNNM4 CNTFR CNTN1 CNTNAP1 CPD CPM CSPG4 CSPG5 CXADR CXCL16 DAG1 DCBLD1 DCBLD2 DGCR2 DISP1 DPP4 DSC2 DSC3 DSG1 DSG2 ECE1 EDNRA EFNA5 EFNB1 EFNB2 EFNB3 EGFR ELAPOR2 EMB ENPP1 ENTREP3 EPHA2 EPHA3 EPHA4 EPHA5 EPHA7 EPHB1 EPHB2 EPHB3 EPHB4 ERBB2 ERMP1 F11R F2R F3 FAM171A1 FAM171A2 FAM171B FAS FAT1 FAT4 FGFR1 FGFR2 FGFR3 FGFR4 FLRT3 FLT4 FRRS1 GAS1 GGT7 GINM1 GPC1 GPC3 GPR107 GPR180 GRID1 HLA-B HLA-C HYAL2 ICAM5 ICOSLG IFNAR1 IFNAR2 IFNGR1 IFNGR2 IGF1R IGF2R IGSF3 IGSF8 IL10RB IL13RA1 IL17RA IL18R1 IL1RAP IL27RA IL6ST INSR ITFG1 ITGA1 ITGA2 ITGA3 ITGA4 ITGA5 ITGA6 ITGA7 ITGA8 ITGA9 ITGAV ITGB1 ITGB3 ITGB5 JAG2 JAM2 JAM3 KIRREL1 KIT L1CAM LAMP1 LAMP2 LDLR LEPR LGR4 LIFR LINGO1 LMAN2 LMAN2L LNPEP LRFN1 LRFN3 LRFN4 LRIG1 LRIG2 LRP1 LRP1B LRP4 LRP5 LRP6 LRRC4B M6PR MCAM MEGF8 MELTF MERTK MET MFAP3 MFAP3L MICA MME MMP16 MPZL1 MR1 MRC2 NCAM1 NCR3LG1 NCSTN NECTIN1 NECTIN2 NECTIN3 NEMP1 NEO1 NFASC NLGN1 NOTCH1 NPC1 NPTN NRCAM NRP1 NRP2 NUP210 PANX1 PCDH1 PCDH10 PCDH17 PCDH7 PCDH9 PCDHGC3 PGAP1 PGAP6 PIEZO1 PIGR PIGT PLXNA1 PLXNA2 PLXNA3 PLXNB1 PLXNB2 PLXND1 PODXL PODXL2 PRNP PROCR PTCH1 PTGFRN PTK7 PTPRA PTPRF PTPRG PTPRJ PTPRK PTPRM PTPRS PTPRU PTPRZ1 PVR QSOX2 RET RHBDF2 RNF130 RNF149 RNF150 ROBO1 ROBO2 ROR1 ROR2 RPN1 RTN4RL2 RYK SCAP SCARB1 SCARB2 SCARF2 SDK1 SDK2 SEMA4C SEMA4D SEMA4F SEMA4G SEMA6A SEMA7A SEZ6L2 SGCE SIDT2 SLC11A2 SLC12A2 SLC12A6 SLC12A7 SLC12A9 SLC15A4 SLC1A3 SLC1A4 SLC1A5 SLC22A23 SLC22A5 SLC23A2 SLC26A2 SLC29A1 SLC29A2 SLC2A1 SLC2A12 SLC38A1 SLC39A10 SLC39A14 SLC39A6 SLC3A2 SLC43A1 SLC44A1 SLC44A2 SLC44A5 SLC46A1 SLC4A7 SLC5A3 SLC6A11 SLC6A15 SLC6A8 SLC6A9 SLC7A1 SLC7A3 SLC9A1 SLC9A6 SLCO4A1 SLITRK3 SLITRK5 SMO SORL1 SORT1 SPPL2B SSR1 STIM1 STT3B SUCO SUSD5 SV2A SYPL1 TCTN3 TENM1 TENM3 TGFBR1 TGFBR3 TGOLN2 THSD1 TM9SF1 TM9SF3 TMEFF1 TMEM131L TMEM132A TMEM231 TMEM245 TMEM63B TMEM67 TMEM87A TMX3 TNFRSF11A TPBG TSPAN15 TSPAN3 TSPAN33 TSPAN6 TSPAN9 TTYH3 TXNDC15 TYRO3 UGT8 ULBP2 ULBP3 UNC5B

Column: mmc1.xlsx-Table_S1D-CSPs_unique_to_NGE
Genes (207): ABCA1 ABCA7 ABCB1 ACE ACE2 ACHE ADGRA2 ADGRG2 ADGRG6 ADGRV1 ADORA1 ADRA2C AGTR1 AMIGO1 AMIGO2 AMIGO3 ANPEP BACE1 BTN2A2 C11orf24 C19orf38 CACNA1C CADM2 CASD1 CD101 CD151 CD164 CD274 CD44 CD63 CD7 CD80 CD83 CDH11 CDH12 CDH18 CDH5 CDH6 CDHR1 CDON CELSR3 CHL1 CHRNA5 CLDN12 CLMP CLN3 CR2 CRHR1 DCHS1 DISP2 DPEP1 EFNA1 EFNA2 EFNA3 EFNA4 ELFN1 ELFN2 EMP3 ENPP4 ENPP5 ENTPD1 EPCAM ERBB3 ERBB4 FAM174A FAP FGFRL1 FKRP FLRT1 FLT1 FNDC10 FRAS1 FREM2 FZD4 FZD9 GABBR2 GABRB3 GDPD5 GFRA1 GFRA2 GGT1 GLMP GPM6B GPR108 GPR20 GPR27 GPR37 GRIN1 HEG1 HLA-DQB2 HLA-DRA ICAM1 IGDCC3 IGDCC4 IGSF9 IL17RB IL17RD IL1R1 IL4R ITGB4 JAG1 KDR KIAA0319 KIAA1549L KITLG KREMEN1 LAMP3 LAYN LINGO3 LMBRD1 LPAR3 LRFN5 LRIG3 LRP10 LRP11 LRP2 LRP3 LRRC24 LSAMP MDGA1 MDGA2 MICB MPZL2 MXRA8 NCAM2 NKAIN1 NMUR1 NPR1 NPY5R NT5E NTRK1 NTRK2 P2RX4 PCDH18 PCDH19 PCDH20 PCDH8 PCDHGA11 PCDHGB5 PCDHGC4 PDGFRA PKD1 PLAUR PLVAP PLXDC2 PLXNC1 POPDC1 PRTG PTGER2 PTPRB RNF128 RNF13 RNF43 RTN4R S1PR1 S1PR2 S1PR5 SCN2A SCN4B SEMA4B SEMA6D SERINC3 SGCB SLC24A2 SLC2A13 SLC2A4 SLC36A4 SLC39A8 SLC45A4 SLC60A2 SLC9A7 SLCO4C1 SLITRK6 SPPL2A STIMATE SUSD1 SUSD2 TBXA2R TCTN2 TEK TENM4 TFPI TGFBR2 TLR1 TLR5 TLR6 TMC7 TMEM132E TMEM178B TMEM179B TMEM25 TMEM62 TMEM63C TMEM87B TMEM9 TMPRSS13 TNFRSF21 TP53I13 TPBGL TRHDE TSPAN13 TSPAN31 TSPAN8 VASN VIPR1 VSIG10 VSTM4

Column: mmc1.xlsx-Table_S1D-CSPs_unique_to_WGA-HRP
Genes (137): ABCA3 ABCC10 ABCG2 ACVR1B ADAM11 ADCY6 ADGRB2 ANKH ANTXR2 ATP13A1 ATP13A2 ATP13A3 ATP1A1 ATP1A3 ATP2B4 BMPR1A BTN3A1 BTN3A2 CA12 CD320 CD9 CDH1 CHPT1 CHRNA1 CLSTN1 CLSTN3 CNTNAP4 DAGLB DDR2 DSC1 DSG4 EBP EPHA6 EPHA8 FLVCR1 FLVCR2 FZD1 FZD2 FZD3 FZD6 FZD7 GFRA3 GJA1 GP1BB GPC2 GPC4 GPC6 GPNMB GPR155 GPR50 GRAMD1B HLA-A HM13 INSRR ITGAE ITM2B ITM2C LMBRD2 LRP8 LRRC15 LYPD5 LYSMD3 MCOLN1 MFSD8 MMP14 MPEG1 MYADM NETO2 NLGN2 NOTCH2 NOTCH3 PCNX1 PIGO PKD2 PLPP1 PLPP3 PRRT3 PSEN2 PTCHD1 QSOX1 RECK RNFT1 S1PR3 SDC2 SERINC1 SLC16A1 SLC16A7 SLC17A5 SLC19A1 SLC19A2 SLC19A3 SLC20A2 SLC26A6 SLC2A3 SLC30A1 SLC31A1 SLC33A1 SLC36A1 SLC37A4 SLC38A12 SLC38A2 SLC38A4 SLC38A9 SLC41A3 SLC44A3 SLC47A1 SLC4A4 SLC4A8 SLC5A6 SLC61A1 SLC6A6 SLC7A2 SLC7A5 SLC7A6 SLC8A1 SLCO2A1 STS SYP TIE1 TM9SF2 TM9SF4 TMED7 TMEM106B TMEM161A TMEM63A TMX4 TPCN1 TSPAN14 TTYH2 UBAC2 ULBP1 UNC93B1 USH2A VLDLR VN1R1 ZDHHC5 ZFYVE27

Column: mmc1.xlsx-Table_S1E-Uniprot_Gene
Genes (586): ABCA1 ABCA2 ABCA5 ABCA7 ABCB1 ABCC1 ABCC4 ABCC5 ACE ACE2 ACHE ACP2 ACVR2A ACVR2B ADAM10 ADAM15 ADAM17 ADAM22 ADAM23 ADAM9 ADCY3 ADCY9 ADGRA2 ADGRA3 ADGRB3 ADGRE5 ADGRG2 ADGRG6 ADGRL1 ADGRL2 ADGRL3 ADGRV1 ADORA1 ADRA2C AGTR1 ALCAM ALPL AMIGO1 AMIGO2 AMIGO3 ANO5 ANO6 ANPEP ANTXR1 APLP2 APP ASIC1 ATG9A ATP1A1 ATP1B1 ATP1B2 ATP1B3 ATP6V0A2 ATRN BACE1 BACE2 BCAM BMPR2 BSG BST2 BTN2A1 BTN2A2 C11orf24 C19orf38 C1orf159 C5orf15 CACHD1 CACNA1C CADM1 CADM2 CADM4 CALCRL CASD1 CD101 CD109 CD151 CD164 CD274 CD276 CD302 CD40 CD44 CD46 CD47 CD55 CD58 CD59 CD63 CD7 CD80 CD82 CD83 CDC50A CDH10 CDH12 CDH18 CDH2 CDH23 CDH24 CDH3 CDH5 CDH6 CDHR1 CDON CELSR1 CELSR2 CELSR3 CHL1 CHRNA5 CLDN12 CLDND1 CLMP CLN3 CNNM2 CNNM3 CNNM4 CNTFR CNTN1 CNTNAP1 CPD CPM CR2 CRHR1 CSPG4 CSPG5 CXADR CXCL16 DAG1 DCBLD1 DCBLD2 DCHS1 DGCR2 DISP1 DISP2 DPEP1 DPP4 DSC2 DSC3 DSG1 DSG2 ECE1 EDNRA EDNRB EFNA1 EFNA2 EFNA3 EFNA4 EFNA5 EFNB1 EFNB2 EFNB3 EGFR ELAPOR2 ELFN1 ELFN2 EMB EMP3 ENPP1 ENPP4 ENPP5 ENTPD1 ENTREP3 EPCAM EPHA2 EPHA3 EPHA4 EPHA5 EPHA7 EPHB1 EPHB2 EPHB3 EPHB4 ERBB2 ERBB3 ERMP1 ESAM F11R F2R F3 FAM171A1 FAM171A2 FAM171B FAM174A FAP FAS FAT1 FAT4 FGFR1 FGFR2 FGFR3 FGFR4 FGFRL1 FKRP FLRT1 FLRT3 FLT1 FLT3LG FLT4 FNDC10 FRAS1 FREM2 FRRS1 FZD4 FZD9 GABBR2 GABRB3 GAS1 GDPD5 GFRA1 GFRA2 GGT1 GGT7 GINM1 GLMP GPC1 GPC3 GPM6B GPR107 GPR108 GPR180 GPR20 GPR27 GPR37 GRID1 HEG1 HLA-B HLA-C HLA-DQB2 HLA-DRA HYAL2 ICAM1 ICAM5 ICOSLG IFNAR1 IFNAR2 IFNGR1 IFNGR2 IGDCC3 IGDCC4 IGF1R IGF2R IGSF3 IGSF8 IGSF9 IGSF9B IL10RB IL13RA1 IL17RA IL17RB IL17RD IL18R1 IL1R1 IL1RAP IL27RA IL4R IL6ST INSR ITFG1 ITGA1 ITGA2 ITGA3 ITGA4 ITGA5 ITGA6 ITGA7 ITGA8 ITGA9 ITGAV ITGB1 ITGB3 ITGB4 ITGB5 JAG1 JAG2 JAM2 JAM3 KDR KIAA0319 KIAA1549L KIRREL1 KIT KITLG KREMEN1 L1CAM LAMP1 LAMP2 LAMP3 LAYN LDLR LEPR LGR4 LIFR LINGO1 LINGO3 LMAN2 LMAN2L LMBRD1 LNPEP LPAR3 LRFN1 LRFN3 LRFN4 LRFN5 LRIG1 LRIG2 LRIG3 LRP1 LRP10 LRP11 LRP1B LRP2 LRP3 LRP4 LRP5 LRP6 LRRC24 LRRC4 LRRC4B LSAMP M6PR MCAM MDGA1 MDGA2 MEGF8 MELTF MERTK MET MFAP3 MFAP3L MICA MICB MME MMP16 MPZL1 MPZL2 MR1 MRC2 NCAM1 NCAM2 NCR3LG1 NCSTN NECTIN1 NECTIN2 NECTIN3 NEMP1 NEO1 NFASC NKAIN1 NLGN1 NMUR1 NOTCH1 NPC1 NPR1 NPTN NPY5R NRCAM NRP1 NRP2 NT5E NTRK1 NTRK2 NUP210 P2RX4 PANX1 PCDH1 PCDH10 PCDH17 PCDH18 PCDH19 PCDH20 PCDH7 PCDH8 PCDH9 PCDHGA11 PCDHGB1 PCDHGB5 PCDHGB7 PCDHGC3 PCDHGC4 PCSK5 PDGFRA PGAP1 PGAP6 PIEZO1 PIGR PIGT PKD1 PLAUR PLVAP PLXDC2 PLXNA1 PLXNA2 PLXNA3 PLXNB1 PLXNB2 PLXNC1 PLXND1 PODXL PODXL2 POPDC1 PRNP PROCR PRTG PTCH1 PTGER2 PTGFRN PTH1R PTK7 PTPRF PTPRG PTPRJ PTPRK PTPRM PTPRS PTPRU PTPRZ1 PVR QSOX2 RET RHBDF2 RNF128 RNF13 RNF130 RNF149 RNF150 RNF43 ROBO1 ROBO2 ROR1 ROR2 RPN1 RTN4R RTN4RL2 RYK S1PR1 S1PR2 S1PR5 SCAP SCARB1 SCARB2 SCARF2 SCN2A SCN4B SDK1 SDK2 SEMA4B SEMA4C SEMA4D SEMA4F SEMA4G SEMA6A SEMA6D SEMA7A SERINC3 SEZ6L2 SGCB SGCE SIDT2 SLC11A2 SLC12A2 SLC12A6 SLC12A7 SLC12A9 SLC15A4 SLC1A3 SLC1A4 SLC1A5 SLC22A23 SLC22A5 SLC23A2 SLC24A2 SLC26A2 SLC29A1 SLC29A2 SLC2A1 SLC2A12 SLC2A13 SLC2A4 SLC36A4 SLC38A1 SLC39A10 SLC39A14 SLC39A6 SLC39A8 SLC3A2 SLC43A1 SLC44A1 SLC44A2 SLC44A5 SLC45A4 SLC46A1 SLC4A7 SLC5A3 SLC60A2 SLC6A11 SLC6A15 SLC6A17 SLC6A6 SLC6A8 SLC6A9 SLC7A1 SLC7A2 SLC7A3 SLC9A6 SLC9A7 SLC9D1 SLCO4A1 SLCO4C1 SLITRK3 SLITRK5 SLITRK6 SMO SORL1 SORT1 SPPL2A SPPL2B SSR1 STIM1 STIMATE STT3B SUCO SUSD1 SUSD2 SUSD5 SV2A SYPL1 TBXA2R TCTN2 TCTN3 TEK TENM1 TENM3 TENM4 TFPI TGFBR1 TGFBR2 TGFBR3 TGOLN2 THSD1 TLR1 TLR5 TLR6 TM9SF1 TM9SF3 TMC7 TMEFF1 TMEM131L TMEM132A TMEM132E TMEM178B TMEM179B TMEM231 TMEM245 TMEM25 TMEM62 TMEM63B TMEM63C TMEM67 TMEM87A TMEM87B TMEM9 TMPRSS13 TMX3 TNFRSF11A TNFRSF21 TP53I13 TPBG TPBGL TRHDE TSPAN13 TSPAN15 TSPAN3 TSPAN31 TSPAN33 TSPAN6 TSPAN8 TSPAN9 TTYH3 TXNDC15 TYRO3 UGT8 ULBP2 ULBP3 UNC5B VSIG10 VSTM4

Column: mmc1.xlsx-Table_S1F-Uniprot_Gene
Genes (535): ABCA2 ABCA3 ABCA5 ABCA8 ABCC1 ABCC10 ABCC4 ABCC5 ABCG2 ACP2 ACVR1 ACVR1B ACVR2A ACVR2B ADAM10 ADAM11 ADAM15 ADAM17 ADAM19 ADAM22 ADAM23 ADAM9 ADCY3 ADCY6 ADCY9 ADCYAP1R1 ADGRA3 ADGRB2 ADGRB3 ADGRE5 ADGRL1 ADGRL2 ADGRL3 ALCAM ALPL ANKH ANO5 ANO6 ANTXR1 ANTXR2 APLP2 APP ASIC1 ATG9A ATP13A1 ATP13A2 ATP13A3 ATP1A1 ATP1A3 ATP1B1 ATP1B2 ATP1B3 ATP2B3 ATP2B4 ATP6V0A2 ATRN BCAM BMPR1A BMPR2 BSG BST2 BTN2A1 BTN3A1 BTN3A2 C1orf159 C5orf15 CA12 CACHD1 CADM1 CADM4 CALCRL CD109 CD276 CD302 CD320 CD40 CD44 CD46 CD47 CD55 CD58 CD59 CD63 CD82 CD9 CDC50A CDH1 CDH10 CDH2 CDH24 CDH3 CELSR1 CELSR2 CHPT1 CHRNA1 CLCA4 CLDN12 CLDND1 CLN3 CLSTN3 CNNM2 CNNM3 CNNM4 CNTFR CNTN1 CNTNAP1 CNTNAP5 CPD CPM CSPG4 CSPG5 CXADR CXCL16 DAG1 DAGLB DCBLD1 DCBLD2 DCHS1 DCHS2 DDR2 DGCR2 DISP1 DPP4 DSC1 DSC2 DSC3 DSG1 DSG2 DSG4 EBP ECE1 EDNRA EFNB1 EFNB2 EFNB3 EGFR ELAPOR2 ELFN2 EMB ENPP1 ENTREP3 EPHA2 EPHA3 EPHA4 EPHA5 EPHA7 EPHB1 EPHB2 EPHB3 EPHB4 ERBB2 ERMP1 F11R F2R F3 FAM171A1 FAM171A2 FAM171B FAS FAT1 FAT4 FCGRT FGFR1 FGFR2 FGFR4 FLRT3 FLT1 FLT4 FLVCR1 FRAS1 FRRS1 FZD1 FZD2 FZD3 FZD6 FZD7 FZD8 GAS1 GFRA1 GFRA3 GGT7 GINM1 GJA1 GP1BB GPC1 GPC2 GPC3 GPC4 GPC6 GPM6A GPNMB GPR107 GPR155 GPR180 GPR50 GPR63 GRAMD1B GRID1 HLA-A HLA-B HLA-C HLA-E HM13 HYAL2 ICAM5 ICOSLG IFNAR1 IFNAR2 IFNGR1 IFNGR2 IGF1R IGF2R IGSF3 IGSF8 IL10RB IL13RA1 IL17RA IL18R1 IL1RAP IL27RA IL6ST INSR ITFG1 ITGA1 ITGA2 ITGA3 ITGA4 ITGA5 ITGA6 ITGA7 ITGA8 ITGA9 ITGAD ITGAV ITGB1 ITGB3 ITGB5 ITM2B ITM2C JAG2 JAM2 JAM3 KIRREL1 KIT KREMEN1 L1CAM LAMP1 LAMP2 LDLR LEPR LGR4 LIFR LINGO1 LMAN2 LMAN2L LMBRD2 LNPEP LRFN1 LRFN3 LRFN4 LRIG1 LRIG2 LRIG3 LRP1 LRP1B LRP4 LRP5 LRP6 LRP8 LRRC15 LRRC4B LYSMD3 M6PR MCAM MCOLN1 MEGF8 MEGF9 MELTF MERTK MET MFAP3 MFAP3L MFSD8 MICA MME MMP16 MPZL1 MR1 MRC2 MUC16 MYADM NCAM1 NCR3LG1 NCSTN NECTIN1 NECTIN2 NECTIN3 NEMP1 NEO1 NETO2 NFASC NLGN1 NLGN2 NOTCH1 NOTCH2 NOTCH3 NPC1 NPR1 NPTN NRCAM NRP1 NRP2 NUP210 PANX1 PCDH1 PCDH10 PCDH12 PCDH17 PCDH18 PCDH7 PCDH9 PCDHGC3 PGAP1 PGAP6 PIEZO1 PIGO PIGR PIGT PKD2 PLAUR PLPP1 PLPP3 PLVAP PLXNA1 PLXNA2 PLXNA3 PLXNA4 PLXNB1 PLXNB2 PLXND1 PODXL PODXL2 PRNP PROCR PRRT3 PSEN1 PSEN2 PTCH1 PTCHD1 PTGFRN PTK7 PTPRA PTPRF PTPRG PTPRJ PTPRK PTPRM PTPRS PTPRU PTPRZ1 PVR QSOX1 QSOX2 RECK RHBDF2 RNF130 RNF149 RNF150 RNFT1 ROBO1 ROBO2 ROBO3 ROR1 ROR2 RPN1 RTN4RL2 RYK S1PR1 S1PR3 SCAP SCARB1 SCARB2 SCARF2 SDC2 SDK1 SDK2 SEMA4B SEMA4C SEMA4D SEMA4F SEMA4G SEMA6A SEMA7A SERINC1 SEZ6L2 SGCE SIDT2 SLC11A2 SLC12A2 SLC12A4 SLC12A6 SLC12A7 SLC12A9 SLC15A4 SLC16A1 SLC16A7 SLC17A5 SLC19A1 SLC19A2 SLC19A3 SLC1A1 SLC1A3 SLC1A4 SLC1A5 SLC20A2 SLC22A23 SLC22A5 SLC23A2 SLC26A2 SLC26A6 SLC28A1 SLC29A1 SLC29A2 SLC2A1 SLC2A12 SLC2A13 SLC2A3 SLC2A4 SLC2A8 SLC30A1 SLC31A1 SLC33A1 SLC36A1 SLC37A4 SLC38A1 SLC38A2 SLC38A4 SLC38A9 SLC39A10 SLC39A14 SLC39A6 SLC3A2 SLC41A3 SLC43A1 SLC44A1 SLC44A2 SLC44A3 SLC44A5 SLC46A1 SLC47A1 SLC4A4 SLC4A7 SLC5A3 SLC5A6 SLC61A1 SLC6A11 SLC6A15 SLC6A6 SLC6A8 SLC6A9 SLC7A1 SLC7A2 SLC7A3 SLC7A5 SLC7A6 SLC8A1 SLC9A1 SLC9A6 SLCO2A1 SLCO4A1 SLITRK3 SLITRK5 SMO SORL1 SORT1 SPPL2B SSR1 STIM1 STT3B SUCO SUSD5 SV2A SYP SYPL1 TCTN3 TENM1 TENM3 TENM4 TGFBR1 TGFBR3 TGOLN2 THSD1 TLR6 TM9SF1 TM9SF2 TM9SF3 TM9SF4 TMED7 TMEFF1 TMEM106B TMEM131L TMEM132A TMEM161A TMEM231 TMEM245 TMEM63A TMEM63B TMEM67 TMEM87A TMX3 TMX4 TNFRSF11A TPBG TPCN1 TSPAN14 TSPAN15 TSPAN33 TSPAN6 TSPAN9 TTYH2 TTYH3 TXNDC15 TYRO3 UBAC2 UGT8 ULBP1 ULBP2 ULBP3 UNC5B UNC93B1 VCAM1 VLDLR VNN1 ZDHHC5 ZFYVE27

Column: mmc2.xlsx-Table_S2A-Uniprot_Gene
Genes (443): ABCA2 ABCA3 ABCA7 ABCC1 ABCC5 ACE ACHE ACP2 ACVR2A ACVR2B ADAM10 ADAM15 ADAM17 ADAM22 ADAM9 ADCY3 ADGRA2 ADGRA3 ADGRE2 ADGRE5 ADGRG6 ADGRL1 ADGRL2 ALCAM AMIGO1 AMN ANO5 ANO6 ANO9 APLP2 ATG9A ATP1B1 ATP1B3 ATP6V0A2 ATRN BCAM BMPR2 BSG BST2 BTN1A1 BTN2A1 BTN2A2 C19orf38 C1orf159 CADM1 CADM4 CASD1 CD109 CD151 CD164 CD180 CD200 CD27 CD274 CD276 CD28 CD37 CD38 CD4 CD40 CD44 CD46 CD47 CD48 CD5 CD53 CD55 CD58 CD59 CD6 CD63 CD68 CD7 CD70 CD74 CD79A CD79B CD83 CD96 CDC50A CDH5 CDH6 CDH8 CDHR1 CDON CEACAM1 CELSR2 CHL1 CLDN12 CLDND1 CLEC1B CLN3 CNNM2 CNNM3 CNNM4 CNTN1 CNTN3 CPD CSF2RB CSPG4 CXCR3 CYSLTR1 DAG1 DCBLD1 DCBLD2 DGCR2 DISP2 DPEP1 DPEP2 DSC2 DSG1 DSG2 ECE1 EFNA1 EFNA3 EFNA4 EFNA5 EFNB1 ELFN1 ELFN2 EMB EMP3 ENPEP ENPP4 ENTPD1 ENTREP3 EPCAM ERBB3 ERMP1 ESAM EVC2 F11R F2R F2RL3 FAM171A2 FAM171B FAM174A FAP FAS FAT1 FAT4 FCGRT FGFR4 FGFRL1 FKRP FLT3 FNDC10 GDPD5 GGT1 GGT7 GINM1 GLMP GPC1 GPC3 GPR107 GPR132 GPR180 GPR55 HLA-C HLA-DPA1 HLA-DPB1 HLA-DQA1 HLA-DQB2 HLA-DRA HLA-E HYAL2 ICAM1 ICAM2 ICAM3 ICAM5 ICOSLG IFNAR1 IFNAR2 IFNGR1 IFNGR2 IGF1R IGF2R IGSF8 IL10RA IL10RB IL12RB2 IL17RA IL17RB IL27RA IL2RB IL2RG IL4R IL5RA IL6R IL6ST INSR ITGA1 ITGA3 ITGA4 ITGA5 ITGAL ITGAM ITGAV ITGB1 ITGB2 ITGB3 ITGB4 ITGB7 JAG1 JAG2 JAM2 JAM3 KCNA3 KIAA0319 KIRREL1 L1CAM LAIR1 LAMP1 LAMP2 LDLR LGR4 LILRB1 LINGO3 LMAN2 LMAN2L LMBRD1 LNPEP LPAR5 LRFN1 LRFN3 LRFN4 LRIG2 LRIG3 LRP1 LRP10 LRP11 LRP4 LRP5 LRP6 LRRC32 LRRC38 LRRN1 LY75 LY9 M6PR MCAM MCOLN1 MDGA1 MEGF8 MELTF MERTK MET MFAP3 MICA MILR1 MPZL1 MPZL2 MR1 MRC2 MSLN MST1R NCAM1 NCSTN NECTIN1 NEMP1 NEO1 NGFR NOTCH1 NPC1 NPTN NRCAM NRP1 NRROS NRXN1 NUP210 OSTM1 P2RX1 P2RX4 P2RX7 PANX1 PCDH1 PCDH17 PCDH18 PCDHGA7 PCDHGC3 PDCD1 PDGFRA PECAM1 PGAP1 PGAP6 PIEZO1 PIGR PIGT PLXDC2 PLXNA1 PLXNA3 PLXNB1 PLXNB2 PLXNB3 PLXNC1 PLXND1 PODXL PODXL2 PRNP PRSS21 PTCH1 PTGIR PTK7 PTPRC PTPRF PTPRM PTPRS PTPRU QSOX2 RNF13 RNF149 RNF43 ROBO1 RPN1 RTN4R RTN4RL2 RYK S1PR2 S1PR4 SCAP SCARB1 SCARB2 SCNN1B SDK2 SELL SELPLG SEMA4A SEMA4B SEMA4C SEMA4D SEMA4F SEMA7A SERINC3 SHISA7 SIDT1 SIDT2 SIGLEC12 SIGLEC5 SIGLEC6 SLC11A2 SLC12A2 SLC12A5 SLC12A6 SLC12A7 SLC12A9 SLC15A4 SLC1A4 SLC1A5 SLC23A2 SLC26A2 SLC26A6 SLC29A1 SLC29A2 SLC2A1 SLC2A4 SLC37A3 SLC38A1 SLC39A10 SLC39A14 SLC39A6 SLC39A8 SLC3A2 SLC43A1 SLC43A3 SLC44A1 SLC44A2 SLC44A5 SLC46A1 SLC4A7 SLC52A2 SLC5A3 SLC60A2 SLC6A15 SLC6A6 SLC6A9 SLC7A1 SLC8B1 SLC9A6 SLC9A7 SLCO3A1 SMO SORT1 SPINT2 SPPL2A SPPL2B SSR1 STIM1 STIMATE STS STT3B SUCO SUSD1 SUSD2 SV2A SYPL1 TBXA2R TEK TGFBR1 TGOLN2 THSD1 THY1 TLR1 TLR9 TM9SF1 TM9SF3 TMEFF1 TMEM106B TMEM131L TMEM132A TMEM178B TMEM179B TMEM231 TMEM245 TMEM25 TMEM62 TMEM67 TMEM87A TMEM87B TMPRSS13 TMX3 TMX4 TNFRSF11A TNFRSF17 TNFRSF1A TNFRSF1B TNFRSF25 TNFRSF8 TNFRSF9 TPBG TREML2 TSHR TSPAN1 TSPAN3 TSPAN31 TSPAN33 TSPAN4 TSPAN8 TSPAN9 TTYH3 TXNDC15 TYRO3 ULBP3 VSIR
